Paper: PMC7385971
Source: Rummagene, which extracts columns of genes from supplementary tables. Genes are given as human symbols even where the study used another organism, and not in the table's order.

Column: 13059_2020_2101_MOESM5_ESM.xlsx-S4-Table_S4_LCL_eQTLs_in_the_current_study_and_the_1KGP_study_Spirito_et_al_2019
Caption: samples [26]. Our dataset contains 113 individual-derived LCLs, which is much smaller than the 44**5**  Additional file 5: Table S4. LCL eQTLs in the current study and an 1KGP study (Spirito et al. 2019)
Genes (107): LARS2, HLA-F, TGM5, TSGA10, ZC3H13, ZSCAN23, EOGT, TAS2R43, TMEM200A, NEMP2, ATP13A4, CPNE1, PSTK, SLC1A4, UGT2B7, TMEM156, GATB, MSH6, RHOQ, TMEM232, DUSP23, MFSD6, DDX59, SYNJ2, IFT122, NUPR2, PIGN, MCM8, POLR1E, PNKD, HDHD2, ATP6V0D1, CTTNBP2NL, SLC2A9, HLA-C, MICA, OR52P1, MAML2, KANSL1, POLR1H, CEP68, WDR5B, ATP5MK, ZNG1B, CREM, ZFYVE19, TVP23B, HS3ST1, PHACTR4, PKHD1L1, HSD17B12, NUF2, TMX1, C4orf33, HLA-DQB2, ARL17A, NT5E, HLA-DQA1, CRYZ, IRAK1BP1, SUPT3H, ZFP28, KCTD10, CYP4V2, DNAH6, STOX1, WNT3, CPSF2, EIF2B2, MBNL1, PIGBOS1, TRIT1, BAG6, NME6, ATP23, LYAR, LRRC37A2, AKAP3, NDUFB1, ENTPD1, ATP10D, NUDT13, SLC35F2, DNA2, THEMIS, C1orf115, ENTPD4, HLA-DQA2, CCT8, HLA-DQB1, HLA-DPA1, SLC26A6, ARHGAP27, NOTCH4, LIMD1, LOC124902694, HKDC1, PSPH, CENPU, C4B, CFAP70, OR52N4, HLA-DRB1, MCM3AP, SKAP1, ITGB5, PUS7L

Column: 13059_2020_2101_MOESM6_ESM.xlsx-S5-Unnamed_1
Caption: of each genomic locus encompassing the pMEI insertion site was cloned into a modified pGL4.2**6**  Additional file 6: Table S5. Primers for eQTL and sQTL cloning
Genes (8): CAP1, NCKIPSD, SS18L1, TAGLN, BDH2, FOXO4, CASP3, PGR
